Source: Rummagene, which extracts columns of genes from supplementary tables. Genes are given as human symbols even where the study used another organism, and not in the table's order.

Genes (312): B3GAT3 HLA-B SULF2 COL6A1 ANXA5 PRB4 SERPINB2 MMP9 SLC12A2 KRT18 PARK7 WFDC2 NTF3 PPBP VTN AZU1 PPIC TNFAIP2 NUCB2 GAPDH FCRL5 PDAP1 TJP1 PLA2G2A APOL1 FBLN1 ICAM1 HTRA1 GNPTG GBP1 ITIH2 PGLYRP2 C1R S100A8 C8G AZGP1 PIP RNASE4 CLU S100A7 CXCL8 ANG TNF AFM FGG SMR3B APOA2 TPM3 PHB1 B4GALT1 CFB GDNF MCFD2 SERPINF1 HBB APOM APOA4 CCL2 STX7 EVC2 HDGF LCN2 LGALS3BP CST3 DCD SERPINC1 ANPEP HSPD1 TGM2 PLTP PDGFC SERPINA6 JCHAIN DSP AMY1C TLN1 CFI CCL22 HSPA4 ELANE LACRT ORM2 CSF1 KLKB1 SOD3 PRSS8 NENF QDPR FGA LYZ APOD CALML5 CSF3 LRG1 PSAP MFGE8 C8B B2M SERPINA1 LTF APOC3 F2 NUCB1 CDH1 ARG1 ATP5F1A GSN CHI3L2 ENO1 COCH SERPING1 CFH PHGDH CES1 CCL11 SOD1 IL10 F12 C1QB MELTF KRT8 TIMP1 TXNRD1 CST2 SLC7A4 SCGB1D1 AGL DAG1 APCS PFN1 F5 ITIH3 ANGPTL1 TTR KRT17 HRG LCN1 CLN5 IL6 IL15 HSP90AA1 IDE CST4 MPO SERPINB8 TFF1 ITIH1 ERAP1 APOE EFEMP1 PTPRF QSOX1 FGB PKM CALU ACTA1 CST5 C3 PLG ARHGAP1 FAM3B C8A EHD4 C4A SMR3A APOA1 CLIC2 TIMP2 MIF YARS1 DPP4 SPARCL1 CXCL1 THBS1 USP5 HABP2 MMP10 LGALS9 FN1 C1S SCGB2A1 CXCL10 PEBP4 VIM SERPINF2 KNG1 SERPINA3 MUC16 TNFSF13 AGT IGFALS CST6 KPNB1 CTSB RNPEP ANXA1 ITIH4 GAS6 RPL7A HSPG2 A1BG GC TXN PLIN3 ATRN TCN1 CASP14 CST1 AAMP TPT1 BTD PON1 TGFBI APOB DEFA3 MSLN IL16 IGFBP2 CSF2 AMBP DKK4 CD14 HGF ACP3 NAMPT APOH CD55 SERPINA7 PDIA6 CXCL5 CCL24 CFL1 MUC4 S100A9 ACTB IFNG SCGB2A2 CALR CANT1 DMBT1 IL18 TGFB2 HP CTSG MT1X SPINT1 SERPINA4 LUM NAXE SCPEP1 NTF4 IGFBP1 CLEC3B CA2 PRR4 LIN7C LPO LGALS3 TF ALB CTSS C1QC HLA-G PI3 MDH2 AHSG FLRT3 CD59 ATP5F1B TFF3 PRB1 TES GM2A CP ADGRB3 APOC2 GPX3 CTSD PPIB MANBA VMO1 ATP5PF A2M PAFAH1B2 NME1 RNASET2 XDH GRN MUC7 LAMA3 CCL8 OPRPN MUC5AC SERPINB5 FAM3C PAM SFRP1 ANXA2 SLIT3 LGALS8 JUP C4B RBP4 PIGR MUCL1 ORM1 HPX SAA4 SLPI CCL4 CSTA EGF
Column: v1.xml-TABLE_1-Gene_Symbol

Paper: PMC3844047
